Gene lists read by software from the paper's tables and supplementary files (Rummagene). Names were converted to human gene symbols, whatever the organism studied; row order is not kept.

Genes (2357): A2M, A2ML1, A4GALT, AADAT, ABCA6, ABCB9, ABCC3, ABCC8, ABI3BP, ABL2, ABTB3, ACAD10, ACADVL, ACAP1, ACAP3, ACBD5, ACBD7, ACKR1, ACOT11, ACOT4, ACOX3, ACP5, ACRV1, ACSL1, ACSM5, ACTL6A, ACTL7B, ACTR1A, ACTRT1, ACY1, ADAM11, ADAM22, ADAM28, ADAM33, ADAMTS8, ADAP1, ADCY1, ADCY8, ADD3, ADH1A, ADPGK, ADRA1B, ADSS1, AEBP1, AFAP1, AFF3, AFM, AFP, AFTPH, AGAP1, AGAP2, AGL, AGPAT1, AGPAT2, AGPS, AGR3, AGRN, AHCY, AHNAK, AHSA1, AK1, AK2, AKAP12, AKAP13, AKAP17A, AKAP5, AKAP7, AKAP8, AKR1C2, AKR1C3, AKR1C4, AKTIP, ALDH1A2, ALDH1A3, ALDH1L1, ALDOC, ALG1, ALG10B, ALG9, ALKBH6, ALOX5AP, ALPK1, ALPK3, AMIGO1, AMMECR1, AMPD2, AMPD3, AMZ1, ANAPC4, ANG, ANGPT1, ANKHD1-EIF4EBP3, ANKLE2, ANKRD10, ANKRD12, ANKRD17, ANKRD20A1, ANKRD22, ANKRD24, ANKRD28, ANKRD34C, ANKRD35, ANKRD36B, ANKRD39, ANKRD9, ANLN, ANO5, ANO6, ANP32A, ANTXR2, ANXA10, ANXA2, AP1M1, AP1S2, AP4B1, AP4E1, APAF1, APBB3, APEH, APIP, APOL2, AQP1, AQP8, AREG, ARFGAP2, ARFGAP3, ARHGAP1, ARHGAP11A, ARHGAP33, ARHGAP9, ARHGDIG, ARHGEF17, ARHGEF2, ARHGEF4, ARHGEF6, ARID3B, ARID5A, ARID5B, ARK2C, ARL13B, ARL4A, ARL5B, ARMC6, ARMCX4, ARPC5, ARPP19, ARPP21, ARRB1, ARRDC2, ARRDC3, ARRDC4, ARSB, ARSK, ARSL, ART5, ASAH2, ASAP1, ASB14, ASB6, ASIC1, ASPHD1, ASRGL1, ASTN1, ASXL2, ATF3, ATF4, ATG7, ATL1, ATM, ATOH7, ATP12A, ATP2C2, ATP5F1D, ATP5MG, ATP6V0E1, ATP6V0E2, ATR, ATXN7L1, ATXN7L2, AURKB, AVEN, AVP, AWAT2, AZI2, B3GALT2, B3GNT5, B9D2, BABAM2, BACE2, BAG3, BAG4, BANF1, BANP, BATF2, BATF3, BAZ1A, BBS12, BBS4, BBS7, BBX, BCAP29, BCL11A, BCL2, BCL2L1, BCL2L12, BCL2L13, BCL6, BCL7C, BCORL1, BCR, BDH1, BDH2, BEGAIN, BHLHE40, BHMT2, BICD1, BID, BIRC2, BLOC1S1, BLOC1S4, BLTP3B, BMI1, BMP4, BMPR1A, BNC2, BNIPL, BOC, BOLL, BPTF, BRAF, BRD10, BRD9, BRI3, BRINP2, BRINP3, BRPF3, BRSK1, BRSK2, BTBD7, BTBD9, BTD, BTG1, BTN3A3, BUB3, C1QTNF6, C1QTNF9, C1R, C1S, C2CD2, C5AR1, CA10, CA11, CA12, CA14, CA2, CA4, CA7, CAB39L, CABLES1, CABP4, CACNA1A, CACNA1G, CACNA1I, CACNA2D4, CACNG1, CACNG2, CAD, CALB2, CALCOCO2, CALD1, CALU, CALY, CAMK2G, CAMK2N1, CAMKK1, CAMKK2, CAND1, CANT1, CAPN13, CAPN2, CAPNS1, CAPS2, CARHSP1, CARMIL2, CASC3, CASK, CASP1, CASP2, CASP4, CASP6, CASZ1, CATSPERB, CBFA2T3, CBFB, CBL, CBLL1, CBX6, CC2D1B, CCDC102B, CCDC106, CCDC117, CCDC136, CCDC14, CCDC3, CCDC40, CCDC43, CCDC50, CCDC74B, CCDC78, CCDC81, CCDC86, CCDC88B, CCL2, CCL5, CCN1, CCNE1, CCNG1, CCNI, CCP110, CCR2, CCT3, CCT5, CCT6B, CCT7, CD14, CD151, CD163, CD164, CD24, CD247, CD2BP2, CD37, CD44, CD53, CD59, CD6, CD69, CD79A, CD93, CD96, CD99, CD99L2, CDC14A, CDC26, CDC42BPA, CDC42SE1, CDCA3, CDCA7, CDH1, CDH19, CDIPT, CDK11B, CDK3, CDK5RAP2, CDKN1B, CDKN2B, CDKN2C, CDKN2D, CDS1, CDSN, CDV3, CEBPB, CEBPD, CEBPG, CELF1, CELF3, CELSR3, CEND1, CENPA, CEP112, CEP135, CEP250, CEP290, CEP63, CEP83, CEPT1, CERK, CERS3, CES1, CES2, CETN1, CFAP100, CFD, CFI, CH25H, CHAD, CHCHD5, CHD5, CHEK2, CHIC2, CHMP1B, CHN2, CHORDC1, CHRD, CHRFAM7A, CHRNA1, CHST6, CHUK, CIRBP, CKB, CKMT2, CKS1B, CKS2, CLASP1, CLCNKB, CLDN1, CLDN10, CLDN14, CLDN15, CLDN23, CLEC5A, CLIC1, CLIC6, CLK1, CLK4, CLPTM1, CLPTM1L, CLSTN2, CLXN, CMPK1, CMTM1, CMTM4, CNGB1, CNN2, CNN3, CNNM1, CNOT1, CNOT8, CNTN5, COBL, COL11A1, COL11A2, COL28A1, COL4A6, COL8A1, COL8A2, COLGALT1, COMMD1, COMMD4, COPE, COPS7A, COQ6, COQ8A, COQ9, CORO1C, COX10, COX4I1, COX8A, COXFA4L2, CP, CPAMD8, CPEB2, CPLX1, CPLX2, CPN2, CPNE9, CPQ, CPS1, CPSF4, CPT1C, CPVL, CR1, CREB5, CREBBP, CRISPLD1, CRK, CRLF3, CRY1, CRY2, CRYAB, CRYGC, CRYZ, CS, CSDC2, CSH1, CSMD2, CSMD3, CSNK2A2, CSPG5, CSPP1, CTAGE6, CTDSP2, CTHRC1, CTNNBIP1, CTNNBL1, CTNND2, CTSC, CTSZ, CUL4A, CWC25, CWF19L1, CWF19L2, CXCL12, CXCL14, CXCR4, CYB561A3, CYB561D2, CYB5R2, CYBRD1, CYFIP1, CYGB, CYP1A2, CYP3A7, CYP4F12, CYP4Z1, CYTH3, CYTIP, DAAM1, DAB2, DAGLA, DBN1, DCAF12, DCAF8L2, DCLK2, DCLK3, DCT, DCXR, DDA1, DDHD2, DDR2, DDX21, DDX28, DDX31, DDX39A, DDX3X, DDX51, DDX59, DEAF1, DEDD, DEGS2, DEK, DENND2D, DENND4A, DENND6B, DEPDC5, DFFB, DGKE, DHRS9, DHX15, DHX38, DHX58, DHX9, DIABLO, DIO2, DIO3, DIPK1B, DIS3L, DKC1, DLEC1, DLGAP2, DLL3, DMBX1, DMD, DMTF1, DNAAF11, DNAH11, DNAJA1, DNAJA4, DNAJB1, DNAJB11, DNAJB6, DNAJB9, DNAJC17, DNAJC3, DNAL4, DNASE2B, DNLZ, DNTT, DOK2, DOLK, DOP1B, DPAGT1, DPF3, DPH2, DPP7, DPYD, DPYSL4, DRAM2, DRAP1, DRC10, DRC9, DRD3, DSC2, DSE, DSP, DTNA, DUS2, DUSP1, DUSP14, DUSP16, DUSP18, DUSP23, DUT, DXO, DYM, DYNC2I2, DYNC2LI1, DYNLT2, DYNLT5, DYRK1A, DYRK1B, DYRK3, E2F5, E2F6, E4F1, ECM2, EDF1, EEA1, EED, EEF1A2, EEIG1, EFHD1, EFHD2, EGF, EGFR, EI24, EIF2B2, EIF2B4, EIF2S3, EIF4A1, EIF4E, EIF4E1B, EIF4G2, ELAVL3, ELF1, ELF2, ELK4, ELL, ELL2, ELMOD2, ELOA, ELP6, EML1, EMP1, EMP3, ENAH, ENOX2, ENTR1, EP300, EPHA10, EPHB1, EPM2AIP1, EPPIN, EPS8L1, ERAL1, ERBB3, ERBIN, ERC1, ERCC2, ERCC6, EREG, ERICH1, ERMAP, ERVW-1, ESS2, ETF1, ETFB, ETS2, EVC, EVI5L, EVL, EWSR1, EXOC1, EXOSC3, EXOSC9, EXT2, EXTL1, F13A1, F2RL1, F5, FAABTP, FABP5, FABP7, FAM110C, FAM111A, FAM120B, FAM124A, FAM133B, FAM13A, FAM13C, FAM156A, FAM20C, FAM81A, FAM89A, FAN1, FARP1, FAS, FASN, FASTK, FBF1, FBXL5, FBXO2, FBXO32, FBXO41, FBXO46, FBXO6, FBXW11, FCGBP, FCGR2A, FCRL1, FDFT1, FECH, FEM1B, FEZ1, FGF22, FGF9, FGL1, FGL2, FH, FHIP2A, FHL2, FIBP, FKBP11, FKBP2, FKBP5, FKBP6, FKBP8, FLCN, FLII, FLYWCH1, FMNL2, FNBP1L, FNDC1, FNDC5, FNTB, FOS, FOXRED1, FPR1, FRMD4A, FRMD6, FRMPD2, FRMPD3, FRY, FSCN1, FSD1, FUT2, FXR1, FXYD7, FYN, FYTTD1, FZD7, G3BP1, G3BP2, GAB1, GAB2, GABBR1, GABRB1, GABRD, GAD1, GADD45A, GADD45B, GADD45G, GALE, GALM, GALNT16, GALNT9, GAMT, GAR1, GARNL3, GAS7, GATA2, GATD1, GBP2, GCAT, GCK, GCSH, GDAP1, GDAP2, GDF3, GDI1, GEM, GFAP, GFPT2, GFRA1, GFRA2, GHRL, GIGYF2, GINS3, GJB6, GLB1, GLDN, GLG1, GLI4, GLIPR1L2, GLIS3, GLRA3, GLUD1, GLUL, GMPR, GNA12, GNA13, GNAI3, GNAO1, GNG4, GNG7, GNGT2, GOLGA4, GOLGA8A, GOLGA8B, GOLM1, GOLPH3, GON4L, GORASP2, GP6, GPALPP1, GPC1, GPC4, GPC5, GPD2, GPI, GPR153, GPR183, GPR65, GPR84, GPX6, GRB10, GRHL1, GRHL3, GRIK1, GRIK3, GRIN1, GRK2, GRM2, GRM3, GRN, GRP, GRSF1, GSDMA, GSN, GSPT1, GSTA3, GSTZ1, GTF2A1L, GTF2E2, GTPBP8, GUCA2A, GUCY1A1, GXYLT1, GYG2, GZMK, H2AC17, H2AC6, H2AZ1, H2BC12, H2BC5, H3C8, H4C14, H4C3, H4C6, H4C8, HACD2, HAPLN1, HARS1, HAS2, HBA2, HBB, HBP1, HCN2, HDAC3, HDAC5, HDGF, HDHD3, HEATR1, HECW1, HECW2, HEMK2, HERC6, HERPUD1, HEY2, HGF, HGS, HIGD1A, HIGD2B, HINT2, HINT3, HIPK3, HJV, HLA-DPB1, HLA-DQA1, HLCS, HMGA1, HMGB2, HMGN5, HMOX1, HNRNPA2B1, HNRNPAB, HNRNPD, HNRNPF, HNRNPH3, HNRNPLL, HNRNPM, HOXA5, HOXC11, HPS4, HRG, HSD11B1L, HSD17B1, HSD17B8, HSD3B7, HSFY2, HSP90AA1, HSP90B1, HSPA1A, HSPA1B, HSPA1L, HSPA6, HSPB1, HSPB2, HSPB8, HSPD1, HSPH1, HTATIP2, HTR4, HTRA1, HTRA2, HVCN1, HYCC1, HYOU1, ICAM3, ICMT, IDH2, IDS, IER5, IFI16, IFI30, IFI6, IFNE, IFNGR2, IFNLR1, IFRD1, IFRD2, IFT122, IFT38, IFT80, IFT88, IGDCC3, IGDCC4, IGF1R, IGF2R, IGFL2, IGFN1, IGSF11, IGSF5, IGSF8, IKZF1, IL10RB, IL17RB, IL17RD, IL20RA, IL36B, IL37, IL3RA, IL4, IL4I1, IL7R, ILF3, INHA, INMT, INPP1, INPP5J, INS, INTS10, INTS12, INVS, IP6K1, IPO11, IPO7, IQGAP2, IQSEC2, IRAK2, IRF2BP2, IRF6, IRS2, IRX3, IRX5, ISG20L2, ISM2, ISOC2, ITFG2, ITGA10, ITGA2, ITGA6, ITGA8, ITGB8, ITIH5, ITPKB, ITPRID2, ITPRIP, ITSN1, IVD, IVNS1ABP, JADE1, JADE2, JAKMIP1, JAKMIP2, JMY, JPH2, JPH4, JTB, JUN, JUNB, KAT5, KATNB1, KCNA5, KCNAB1, KCNE4, KCNF1, KCNG1, KCNG4, KCNH2, KCNH3, KCNH4, KCNIP1, KCNJ4, KCNK3, KCNMA1, KCNQ1, KCNQ2, KCNQ4, KCNT1, KCTD12, KCTD21, KDM4B, KEAP1, KHDC4, KIAA1217, KIF20B, KIF23, KIF2B, KIF3B, KIFC2, KIRREL1, KITLG, KLF6, KLHL21, KLHL22, KLHL42, KLHL5, KLHL6, KLHL8, KLK10, KLRC3, KLRG1, KMT2E, KMT5A, KNDC1, KPNA4, KPTN, KRABD4, KRR1, KRT23, KRT79, KRT80, KRTAP22-1, KRTAP23-1, KRTAP5-8, KRTAP5-9, KRTDAP, L2HGDH, LAMB1, LAMB3, LAMP1, LAMP2, LARP6, LAT2, LATS1, LBH, LCE1D, LCE1F, LCLAT1, LCN15, LCP1, LDHD, LDLRAD3, LEAP2, LEPR, LETM2, LHX3, LIAS, LILRA2, LILRB5, LIMK1, LIN7A, LINGO2, LIX1L, LMAN2L, LMTK3, LNPEP, LNX2, LOC647264, LPAR4, LPCAT2, LRBA, LRCH4, LRIG3, LRIT2, LRP3, LRRC1, LRRC20, LRRC3B, LRRC58, LRRC8A, LRRFIP2, LRRN3, LUC7L, LYAR, LYVE1, LYZ, LZIC, LZTS1, LZTS3, MACROH2A2, MAD1L1, MAFB, MAFF, MAFG, MAGEA2, MAGED1, MAN1A2, MAN1B1, MANF, MAOB, MAP1LC3A, MAP3K20, MAP3K7, MAP3K8, MAP6, MAPK1, MAPK10, MAPK8IP3, MAPKAP1, MAPKAPK2, MARCKSL1, MARF1, MARVELD2, MASP1, MAST1, MAST3, MATK, MATN2, MATN4, MAX, MB, MBNL1, MBOAT2, MBP, MCF2L, MCHR2, MCL1, MCM9, MCRS1, MCUR1, MDH2, MDP1, MED18, MED28, MED29, MEF2C, MEGF9, MEIG1, MEIS3, METTL13, METTL9, MFAP3, MFAP4, MFHAS1, MGLL, MGST1, MIB1, MIB2, MID1IP1, MID2, MIER1, MIS12, MKNK1, MKX, MLEC, MLLT10, MLPH, MLYCD, MMD2, MMP11, MMP12, MMP14, MMP25, MMP28, MMRN1, MNT, MOB1B, MOBP, MORC4, MOSPD3, MPZL2, MRAS, MRC1, MRGPRF, MRGPRX4, MRPL15, MRPL2, MRPL34, MRPL35, MRPL4, MRPL55, MRPS16, MRPS24, MRPS25, MRPS26, MRPS33, MRPS34, MRPS5, MRPS6, MS4A13, MS4A3, MS4A6A, MS4A7, MSH6, MSI1, MSI2, MSL3B, MSRB3, MTA3, MTDH, MTHFD2, MTHFD2L, MTMR10, MTMR11, MTMR3, MTR, MTRF1L, MTRR, MTTP, MUC1, MUC20, MXRA5, MYBPC1, MYBPH, MYBPHL, MYC, MYCT1, MYH13, MYL6, MYOT, MYSM1, NAA35, NAALAD2, NAB1, NABP1, NACC2, NAMPT, NAP1L1, NAP1L5, NAPG, NAT14, NAV2, NBEAL1, NBN, NCALD, NCAN, NCF4, NCK1, NCOA5, NCR3, NCS1, NDUFA10, NDUFB7, NDUFS3, NEBL, NECAB3, NECTIN2, NEFL, NEK11, NEMF, NEMP1, NEO1, NEUROD2, NEXN, NFATC2IP, NFE2L1, NFE2L2, NFE2L3, NFIC, NFIL3, NFIX, NFKB1, NFKB2, NFKBIZ, NFRKB, NFXL1, NGB, NHLH2, NHLRC2, NIBAN1, NIPSNAP2, NISCH, NKD2, NLE1, NLGN2, NLGN3, NLGN4X, NME1-NME2, NMNAT1, NMRAL1, NOL6, NOL8, NOP10, NOS1AP, NOXA1, NPAS1, NPC1L1, NPEPPS, NPSR1, NPTX1, NQO1, NR3C1, NR4A1, NR5A2, NRF1, NRG2, NRN1, NRSN2, NRXN1, NRXN2, NSMF, NSUN5, NTAN1, NTF3, NUDT22, NUDT3, NUDT5, NUMB, NUP155, NUP205, NUP43, NUPR1, NXPH4, NXT1, OAF, OAZ3, OC90, OGDH, OGDHL, OGFRL1, OLFM1, OLFM2, OLFML1, OLIG2, OMG, OOSP2, OPALIN, OPLAH, OPRK1, OPTN, OR11L1, OR14I1, OR1L1, OR2F2, OR2W3, OR3A1, OR4C3, OR4D2, OR4L1, OR4M2, OR5K1, OR5L1, OR6B1, OR6C2, OR6C3, OR7A5, OR9Q2, OSBP2, OSBPL11, OSGIN1, OSGIN2, OSTN, OTOF, OTUB1, OTUD1, OTUD4, OTUD7A, OTX2, OXCT2, P2RX2, P2RY13, P3H2, P4HA1, P4HA2, P4HTM, PACSIN1, PAF1, PAGE2B, PAK2, PALLD, PALM, PALM2AKAP2, PANX1, PAPOLA, PARP3, PARP8, PARVG, PAWR, PBX3, PCBD1, PCBP1, PCBP2, PCBP3, PCCB, PCDH11X, PCDH18, PCDHA11, PCDHAC1, PCDHB4, PCDHGA1, PCDHGA3, PCDHGA5, PCDHGA7, PCID2, PCNT, PCSK7, PDCL3, PDE1B, PDE4A, PDE4DIP, PDE6B, PDE6G, PDF, PDGFA, PDGFD, PDHA2, PDIA4, PDIA6, PDLIM1, PDLIM4, PDLIM7, PDP2, PDPN, PDS5A, PDXK, PDZD2, PDZD4, PDZD8, PDZRN3, PEDS1, PEMT, PEX16, PEX5, PF4, PFKFB3, PFN1, PGAP3, PGBD2, PGS1, PHACTR3, PHB1, PHC1, PHC2, PHC3, PHEX, PHF10, PHF11, PHF14, PHF20, PHF20L1, PHLDA1, PHYHIP, PHYKPL, PI16, PIAS1, PIGC, PIGG, PIGT, PIGU, PILRA, PIM1, PIM3, PITX1, PKIB, PKM, PKNOX2, PLA1A, PLA2G2A, PLAC8L1, PLCB1, PLCE1, PLCH2, PLEK2, PLEKHA4, PLEKHA5, PLEKHA7, PLEKHN1, PLLP, PLOD2, PLOD3, PLP2, PLPBP, PLPP2, PLRG1, PLSCR4, PLXDC2, PMFBP1, PML, PMPCA, PMPCB, PMS2, PNLIPRP3, PNMA3, PNMT, PNN, PNPLA3, PNRC2, PODXL2, POGK, POLDIP3, POLR1D, POLR2F, POLR2H, POLR3C, POMT1, POPDC1, PPA1, PPAN-P2RY11, PPARG, PPCS, PPFIA2, PPFIA4, PPFIBP1, PPIL6, PPM1D, PPP1CC, PPP1R10, PPP1R13B, PPP1R14A, PPP1R16B, PPP1R18, PPP1R1C, PPP1R8, PPP4R3A, PPP6C, PQBP1, PRAME, PRAMEF1, PRAMEF19, PRAMEF7, PRB3, PRCP, PRDX1, PRICKLE1, PRKCSH, PRKD1, PRKRIP1, PRKX, PROK2, PROX1, PRP4K, PRPF38A, PRPF38B, PRPS1L1, PRRC2A, PRRT2, PRRT3, PRRX1, PRUNE1, PRUNE2, PSD, PSG5, PSG6, PSG7, PSMA2, PSMB10, PSMC1, PSMC3, PSME1, PSME3, PTDSS2, PTGES2, PTGS2, PTN, PTP4A2, PTPDC1, PTPN11, PTPN12, PTPN21, PTPRC, PTPRJ, PTPRO, PVRIG, PXK, PXYLP1, PYGB, PYGL, PYGO2, PYY, QKI, RAB20, RAB21, RAB23, RAB27A, RAB27B, RAB29, RAB35, RAB37, RAB3B, RAB3D, RAB3GAP1, RAB40C, RAB43, RAB4A, RAB4B, RAB9A, RABEP1, RAC2, RAD21, RAD51B, RAF1, RALA, RALB, RALBP1, RALGAPB, RALGPS2, RAMP3, RANBP3L, RANBP9, RAP1GAP, RAP2B, RAPGEFL1, RARA, RARRES2, RARS2, RASD1, RASD2, RASGEF1A, RASGEF1C, RASL10A, RASSF1, RASSF6, RAX, RBBP8, RBM14, RBM17, RBM23, RBM28, RBM44, RBMS1, RBP1, RBPJ, RCC1L, RCCD1, RCN1, RCOR2, RDH10, RDH12, RECQL, REEP2, REEP4, REEP6, REG4, RELT, REM1, RERG, REXO1, REXO2, RFC5, RFLNB, RFTN1, RFX7, RGL1, RGL2, RGMB, RGN, RGS1, RGS16, RGS17, RGS19, RGS2, RGS5, RGS9BP, RHBDL1, RHBDL3, RHBG, RHO, RHOXF2B, RIMS2, RIPK2, RIPOR1, RIT1, RLBP1, RNASE2, RNASE3, RNASE4, RNASEH2B, RNF112, RNF121, RNF139, RNF145, RNF157, RNF168, RNF183, RNF19A, RNF215, RNF31, RNF6, RNFT2, RNMT, ROGDI, RORC, RPF2, RPH3A, RPL10, RPL13, RPL29, RPL31, RPL32, RPL7A, RPL9, RPP21, RPP30, RPP40, RPS16, RPS6KB1, RPUSD1, RPUSD3, RRAD, RSBN1L, RTF1, RTN4R, RTP1, RUFY1, RUFY2, RUNDC3B, RUNX2, RUSC2, RYK, S100A1, S100A2, S100A3, S100A4, S100A6, S1PR3, SAFB, SAMD1, SAMD11, SAP18, SAP30BP, SAP30L, SAR1B, SARM1, SARS2, SASH1, SBF1, SBF2, SBNO1, SBNO2, SCAF11, SCAF4, SCARA3, SCARF2, SCCPDH, SCG3, SCGB1A1, SCIN, SCLY, SCML1, SCN1A, SCN2A, SCN3A, SCRN2, SDC1, SDCBP2, SDF2L1, SEC11A, SEC14L5, SEC24B, SEC31A, SECISBP2, SELENON, SELENOO, SELENOP, SELP, SEMA4A, SEMA5A, SEMA5B, SEMG2, SEPHS1, SERBP1, SERF2, SERPINA1, SERPINA3, SERPINA5, SERPINB3, SERPINB8, SESN1, SESN3, SETBP1, SETD2, SETD3, SETD6, SETMAR, SEZ6, SEZ6L2, SF3B1, SFRP4, SFTPD, SFXN4, SFXN5, SGCD, SGK2, SGSH, SH2D4A, SH2D4B, SH2D5, SH3BGRL3, SH3BP1, SH3GLB2, SHC3, SHF, SHISA3, SHLD2, SIDT2, SIGLEC5, SIGLEC7, SIGMAR1, SIRPG, SIRT1, SKIL, SKP2, SLAMF6, SLAMF8, SLC10A7, SLC11A1, SLC13A5, SLC14A1, SLC16A4, SLC1A2, SLC1A4, SLC1A5, SLC1A7, SLC20A1, SLC22A15, SLC23A3, SLC25A11, SLC25A23, SLC29A1, SLC29A4, SLC30A10, SLC30A3, SLC33A1, SLC35D1, SLC35E3, SLC35F1, SLC35H1, SLC38A10, SLC38A2, SLC39A11, SLC39A14, SLC39A3, SLC43A2, SLC43A3, SLC44A1, SLC44A3, SLC4A2, SLC4A3, SLC61A1, SLC67A1, SLC68A1, SLC6A1, SLC6A9, SLC7A10, SLC7A11, SLC7A2, SLC8A2, SLC9A1, SLCO3A1, SLCO4A1, SLFN11, SLMAP, SLTM, SLX4, SMAD4, SMAD9, SMARCA1, SMARCA4, SMARCB1, SMARCD1, SMG1, SMG5, SMG7, SMNDC1, SNAI1, SNAP25, SNAPC4, SNCB, SNCG, SND1, SNRPD3, SNTB2, SNX1, SNX16, SNX3, SNX7, SNX8, SOAT1, SOAT2, SOCS3, SOCS4, SOD2, SOHLH1, SON, SORBS1, SORCS1, SOX6, SP100, SP5, SPAG1, SPARC, SPART, SPATA18, SPATA20, SPATA3, SPATA9, SPCS1, SPECC1L, SPEG, SPEN, SPHK1, SPICE1, SPIN3, SPINK7, SPNS3, SPOCK1, SPOCK2, SPOP, SPP1, SPR, SPRY4, SPTBN2, SPTY2D1, SREK1, SRGAP1, SRGN, SRM, SRPX, SRPX2, SRRT, SRSF1, SRSF4, SRSF5, SRSF6, SRSF9, SSBP4, ST13, ST3GAL3, ST6GAL2, ST6GALNAC3, ST7, ST8SIA1, STAG1, STAG2, STAM2, STARD13, STARD4, STARD7, STAT1, STAT3, STAU1, STEAP3, STIP1, STK16, STK31, STK32B, STK38L, STK40, STON1, STRADB, STRC, STRN4, STT3B, STXBP6, SUGT1, SULF1, SULF2, SULT1A1, SUMF2, SURF1, SUV39H1, SV2A, SYCP2, SYMPK, SYNE2, SYNGAP1, SYNM, SYNPO2, SYS1, SYT14, SYT7, SYTL4, TAB1, TAB2, TAC3, TACC1, TACC2, TAF1, TAF15, TAF4, TAF5, TAF6L, TAF7L, TANK, TAOK2, TAPT1, TARDBP, TARS1, TATDN3, TAX1BP1, TBC1D13, TBC1D14, TBC1D26, TBC1D2B, TBPL2, TBX18, TBX19, TC2N, TCEA2, TCEAL4, TCERG1, TCF12, TCF19, TCF7, TCF7L1, TCOF1, TCP1, TDG, TDO2, TDRD7, TENT4A, TERF1, TEX2, TFB1M, TFDP2, TFE3, TFG, TGFA, TGFB2, TGFBI, TGFBR3, TGIF1, THAP11, THAP2, THAP5, THAP8, THBS1, THBS2, THBS3, THSD1, THUMPD2, TIA1, TIAL1, TIGD1, TIMM17B, TINF2, TJP2, TKT, TLCD1, TLR2, TLR7, TLR8, TM2D1, TM4SF5, TM7SF2, TM7SF3, TM9SF1, TMED2, TMED9, TMEM106C, TMEM107, TMEM108, TMEM116, TMEM120A, TMEM121, TMEM125, TMEM126B, TMEM129, TMEM132E, TMEM144, TMEM145, TMEM151A, TMEM156, TMEM160, TMEM169, TMEM170A, TMEM175, TMEM176A, TMEM185A, TMEM202, TMEM236, TMEM255B, TMEM26, TMEM33, TMEM39B, TMEM43, TMEM70, TMEM74, TMEM80, TMEM86B, TMEM88, TMEM89, TMEM94, TMEM97, TMF1, TMIE, TMLHE, TMPRSS4, TMPRSS5, TMTC1, TNFRSF10B, TNFRSF11B, TNFRSF12A, TNFRSF19, TNFRSF1A, TNFRSF25, TNFSF11, TNNI3K, TNNT1, TNNT2, TNPO1, TNPO2, TNPO3, TNRC6A, TNS1, TNS4, TOMM40, TOP1MT, TOR1B, TOR2A, TPD52L1, TPM3, TPST1, TPST2, TPTE2, TRAM1, TRANK1, TRAPPC1, TRAPPC6B, TRAPPC8, TREH, TRERF1, TRIB1, TRIM13, TRIM17, TRIM33, TRIM39, TRIM4, TRIM46, TRIM47, TRIM5, TRIM6, TRIM6-TRIM34, TRIM62, TRIM9, TRIP10, TRIP12, TRMT2A, TRPM3, TRUB2, TSC1, TSC22D2, TSC22D3, TSGA10, TSPAN15, TSPAN6, TSPAN7, TSPAN8, TSPOAP1, TSPYL2, TTC13, TTC14, TTC21B, TTC29, TTK, TTLL2, TTLL6, TTLL8, TTYH1, TTYH3, TUBB6, TUBD1, TUBGCP6, TUT4, TWF1, TWSG1, TXNDC12, TXNDC5, TXNRD1, TYW3, UBALD1, UBAP1, UBE2D3, UBE2M, UBE2NL, UBE2V2, UBE3A, UBE4B, UBQLNL, UBR5, UBTD2, UBTF, UBXN11, UBXN6, UBXN7, UCHL3, UFD1, UGT1A6, UGT2B7, UHRF1, UIMC1, UNC13A, UNC13C, UNG, UPF2, UPF3A, URM1, USP13, USP19, USP21, USP25, USP29, USP3, USP38, USP39, USP40, USP42, USP6NL, UTP11, UTP15, VARS1, VASN, VAX2, VEPH1, VEZT, VHLL, VIPR1, VIPR2, VIT, VMP1, VPS13B, VPS25, VPS28, VSIG8, VSTM2L, WAC, WDFY2, WDR13, WDR18, WDR33, WDR4, WDR45, WDR49, WDR70, WDR74, WDSUB1, WEE1, WFDC1, WFDC8, WIF1, WNK4, WNT6, WNT7A, WNT7B, WTAP, WWOX, WWP1, WWP2, XAGE3, XBP1, XPO1, XPR1, XRCC3, XYLB, YAP1, YBX1, YBX3, YIPF4, YOD1, YTHDF1, YY1, ZBED4, ZBTB10, ZBTB21, ZC3H3, ZC3H7A, ZCCHC13, ZCCHC7, ZDHHC15, ZDHHC2, ZDHHC22, ZDHHC24, ZDHHC7, ZFC3H1, ZFP3, ZFP36, ZFP36L1, ZFP37, ZFP69B, ZFP90, ZFP91, ZFR, ZFR2, ZFYVE1, ZFYVE26, ZHX1, ZIC3, ZMPSTE24, ZNF106, ZNF132, ZNF134, ZNF143, ZNF213, ZNF214, ZNF250, ZNF287, ZNF311, ZNF318, ZNF32, ZNF324B, ZNF331, ZNF346, ZNF362, ZNF385D, ZNF397, ZNF410, ZNF428, ZNF438, ZNF454, ZNF469, ZNF511, ZNF512B, ZNF514, ZNF516, ZNF518B, ZNF532, ZNF544, ZNF575, ZNF621, ZNF629, ZNF630, ZNF662, ZNF683, ZNF707, ZNF789, ZNF821, ZNF823, ZNF830, ZNF85, ZNF98, ZNRD2, ZRANB2, ZSCAN2, ZYG11B, ZZZ3
Column: Table_1.xlsx-Table_S6-Table_S6

Genes (1554): A4GALT, AASS, ABCA2, ABCB9, ABCC4, ABCC9, ABCE1, ABHD11, ABHD12, ABHD14B, ABHD17C, ABLIM1, ACAD10, ACKR3, ACOT11, ACP2, ACSM5, ADA, ADA2, ADAM21, ADAMTS3, ADCK1, ADD2, ADGRF1, ADORA1, ADPGK, ADSS1, ADSS2, AFG2A, AGBL5, AGPAT2, AGPAT4, AGTPBP1, AGTRAP, AHNAK, AIFM2, AIPL1, AK1, AKAP1, AKAP12, AKAP7, AKR1C2, AKR1C3, AKR1C4, ALAS2, ALDH1A3, ALDH1B1, ALDH1L2, ALDH3B1, ALKAL1, ALPK2, ALPK3, AMDHD2, AMPD3, AMZ1, ANAPC11, ANAPC4, ANAPC5, ANGPT1, ANGPTL4, ANK2, ANKLE2, ANKRD13D, ANKRD16, ANKS1B, ANO1, ANO4, ANO6, ANTXR1, ANXA1, ANXA11, ANXA2, AP4S1, APBB3, APLP1, APOA5, APOBEC2, APOBEC3C, APPBP2, APRT, AQP1, AQP12A, AQP4, ARFGAP1, ARFGEF1, ARHGAP18, ARHGAP19, ARHGAP5, ARHGAP9, ARHGEF12, ARIH2, ARL4A, ARL4D, ARL5A, ARMCX4, ARPC4, ARTN, ASAP1, ASB6, ASF1B, ASGR1, ASH2L, ASIC2, ASIC3, ASMTL, ASXL2, ATF4, ATG13, ATG7, ATP10B, ATP10D, ATP1B3, ATP5MC2, ATP5ME, ATP6V0A4, ATP6V0E1, ATP6V1C2, ATRN, ATXN1L, ATXN7L1, AVEN, B3GALNT2, B9D2, BAG3, BAIAP2, BBS5, BCAP29, BCAR3, BCL2, BCL6, BCR, BDH1, BDH2, BFSP1, BIRC5, BIRC6, BIRC7, BMPR1A, BNC2, BPGM, BRD8, BRD9, BRI3, BRINP2, BRIX1, BTBD16, BTBD3, BTBD7, BTG1, BZW2, C1D, C1GALT1C1, C1QL4, C1R, C1S, C3, C4B, C4BPB, C8A, CA12, CA14, CA3, CA8, CAB39L, CACNG1, CACNG6, CALCOCO1, CALCRL, CALD1, CALML4, CALN1, CALR, CAPN1, CAPN2, CAPZB, CASZ1, CBFA2T2, CBL, CBLN3, CCDC102A, CCDC15, CCDC82, CCDC87, CCL2, CCM2, CCN2, CCNB1IP1, CCND3, CCNG1, CCR4, CCR7, CCT5, CD14, CD151, CD163, CD276, CD2BP2, CD44, CD47, CD53, CD59, CD69, CD99, CDC25C, CDCA4, CDH1, CDH2, CDH23, CDH24, CDH6, CDHR5, CDK2AP2, CDK5RAP1, CDKN1C, CDKN2A, CDRT4, CDX2, CEACAM1, CEBPB, CEBPD, CEBPG, CENPV, CEP162, CEP44, CEP85, CERCAM, CES2, CETN3, CFAP184, CFAP65, CGB5, CHCHD7, CHIC2, CHRM2, CHST5, CHST6, CHST8, CHSY3, CHTF8, CIRBP, CLDN12, CLDN19, CLEC12A, CLIP1, CLK1, CLK4, CLMP, CLTA, CLXN, CMBL, CMKLR2, CNIH2, CNIH4, CNN2, CNN3, CNOT3, CNOT8, CNP, CNR2, CNTFR, CNTN5, COL19A1, COLQ, COMMD3, COPB2, COPS3, COQ9, CORO2A, CORO7, COX18, COX4I2, COX6A1, CPE, CPNE5, CPSF3, CPT1C, CPXCR1, CRACD, CREB1, CRHR2, CRLF2, CRY2, CSH1, CSNK2A1, CSRP2, CT45A1, CTDSPL, CTNNBIP1, CTNND1, CTNND2, CTSG, CTSS, CTSV, CTSZ, CXCL11, CXCL12, CXCL6, CXCR4, CXCR5, CYB561D2, CYB5R2, CYB5R3, CYBRD1, CYP3A43, CYP4A11, DAP3, DAPK2, DBNDD2, DCAF11, DCAF12, DCST1, DCTN2, DCUN1D1, DCX, DDI1, DDI2, DDIT4L, DDOST, DDR2, DDX17, DDX41, DDX46, DDX5, DDX51, DEFA4, DEFB103B, DEK, DENND2B, DGKZ, DHPS, DHRS4L2, DHX29, DHX36, DHX58, DHX9, DIABLO, DIMT1, DKK2, DMD, DNAH1, DNAH17, DNAJB5, DNAJB6, DNAJC14, DNAJC21, DNAJC24, DNASE1L1, DNLZ, DOLK, DPH2, DPM2, DPP3, DPP7, DQX1, DRC4, DRC7, DRC8, DSC2, DSE, DSTYK, DTD1, DTNA, DUOX1, DUS2, DUSP1, DUSP10, DUSP14, DUX4, DYDC2, DYRK2, DYSF, DZIP1, ECE2, ECM2, ECPAS, EDEM2, EEF1AKMT2, EEF1AKMT3, EEF1B2, EFHD2, EGFR, EIF1AD, EIF4EBP1, ELAPOR2, ELF3, ELK1, ELMO1, ELMO2, ELP2, ELP6, EMG1, EML4, EMP1, EMP3, EMX2, ENAH, ENOPH1, ENOX2, ENTPD5, EPB41, EPB41L3, EPGN, EPHA3, EPHA7, EPHB2, EPHX1, EPN2, EPSTI1, ERBB3, ERGIC1, EXOC2, EXOG, EXOSC1, EXOSC10, F11R, F12, FAAH, FAM117B, FAM13C, FAS, FASTKD3, FBXO17, FBXO2, FBXO30, FBXO7, FBXO8, FBXW8, FCAR, FCHO1, FECH, FEN1, FEZ1, FGF10, FGF14, FGF2, FGG, FKBP15, FKBP7, FLAD1, FLI1, FLT3LG, FNDC5, FOLH1, FOS, FOXG1, FOXN1, FOXN3, FOXRED1, FOXS1, FPR3, FRAS1, FRMD6, FRMPD1, FRS2, FSCN3, FSTL1, FSTL4, FTMT, FTSJ1, FXYD7, FYN, FZD8, GAA, GABARAP, GABBR1, GABRG1, GADD45A, GADD45G, GAL3ST1, GAR1, GART, GAS7, GATAD2A, GATB, GBA1, GBA2, GCC2, GCH1, GCHFR, GCLM, GCSAM, GDA, GDE1, GDF10, GEM, GEMIN8, GFI1, GGTLC1, GINS2, GJA1, GJA10, GLDN, GLIS3, GLMN, GLT8D2, GMCL1, GMEB1, GMPR, GNG4, GNG5, GNL2, GOLGA8A, GOLM1, GPALPP1, GPAT4, GPBP1L1, GPHB5, GPHN, GPN2, GPR158, GPR183, GPR62, GPS1, GRAMD2B, GREB1, GRIP2, GRIPAP1, GRM3, GSS, GSTM4, GSTZ1, GTF3C2, GTPBP1, GTPBP3, GUCY1A1, GYG2, H2BC26, H2BW1, H4C14, HAO1, HAP1, HAPLN3, HAUS7, HBQ1, HCRT, HDDC3, HEATR1, HEBP2, HELZ, HERC6, HERPUD1, HEXIM1, HGF, HGSNAT, HHIP, HLTF, HMBS, HNRNPAB, HNRNPU, HOMER2, HOPX, HOXA10, HOXB6, HOXC4, HOXD1, HPCAL1, HPN, HPS4, HRC, HRH1, HS6ST3, HSD17B13, HSD17B8, HSPA1A, HSPA1B, HSPA5, HSPA8, HSPB1, HSPB2, HSPB8, HTR1A, HTR1D, HTR1E, HUNK, HVCN1, HYDIN, IARS2, ICA1, ICOSLG, ID3, IDS, IFITM2, IFNA13, IFNA5, IFNAR2, IFRD1, IFT54, IFT80, IGDCC4, IKBKE, IKBKG, IL11, IL12A, IL15, IL17RB, IL17RC, IL21R, IL27RA, IL36B, IL6ST, IL7, IMP4, INF2, ING3, INPP5J, INTS12, IPO13, IRAK1, ITCH, ITFG2, ITGA9, ITGAX, ITGB4, ITGB7, ITGB8, ITPKB, ITPRIP, ITSN1, IVD, IWS1, JMJD4, JMJD6, JTB, JUN, JUP, KALRN, KCND3, KCNE4, KCNH5, KCNH8, KCNIP1, KCNJ5, KCNK12, KCNQ1, KCNS1, KCTD12, KCTD15, KDELR1, KDM2B, KDM3A, KIF17, KIF18A, KIF20B, KIF21B, KIR2DL3, KIR2DL5A, KLF13, KLF6, KLHDC4, KLHL21, KLHL4, KLHL40, KRTAP10-4, KRTAP3-2, L3MBTL4, LACTB2, LAMA2, LAMA3, LAMC2, LANCL1, LAPTM4A, LARP1, LARP4, LARP6, LCE3E, LCLAT1, LCTL, LDHD, LDLRAD3, LDLRAP1, LEAP2, LETM1, LGI3, LGR5, LIG1, LILRA6, LINGO4, LINS1, LIPH, LMBRD2, LMO1, LMTK1, LOXL2, LPAR4, LPGAT1, LRP1, LRR1, LRRC17, LRRC25, LRRC45, LRRC58, LRRC8A, LRRC8D, LRRC8E, LRRFIP2, LRRTM1, LRSAM1, LSM4, LTBP1, LTO1, LTV1, LUC7L3, LYPLAL1, LYVE1, LZTS1, MACF1, MAGEB1, MAGEB6, MAGI1, MAL, MAML2, MAN2C1, MAOB, MAP1LC3B, MAP2K3, MAP3K20, MAP3K5, MAP3K6, MAP6D1, MAP7, MAPK4, MAPKAP1, MARCKS, MATN1, MATN2, MAU2, MAX, MBNL1, MCCC1, MCL1, MCTP1, MCUR1, MDP1, MED14, MED15, MED28, MED8, MEIS1, MERTK, MEST, METRNL, MFN1, MGARP, MGAT2, MGST1, MICALL1, MID1, MID2, MITD1, MKX, MLLT10, MME, MMP16, MMP26, MMP28, MMRN1, MND1, MOG, MOGAT2, MOGS, MPP1, MPPE1, MPZ, MPZL2, MRPL2, MRPL24, MRPL55, MRPS11, MRPS12, MRPS15, MRPS22, MRPS33, MRPS6, MRPS9, MS4A12, MSI2, MSTN, MSX2, MT1A, MT1M, MT1X, MT2A, MTHFD2, MTMR7, MTSS1, MUC17, MVD, MX2, MXRA5, MYADM, MYBPC1, MYBPH, MYBPHL, MYCBP, MYCN, MYH7B, MYO1D, MYRIP, NACC2, NADSYN1, NAE1, NAGLU, NAMPT, NAV2, NBPF12, NCALD, NDUFS2, NECAB1, NEK11, NET1, NFATC1, NFATC2IP, NFE2L3, NFIB, NFIC, NFIL3, NGB, NIPA1, NIPAL4, NIPBL, NKAPL, NKD2, NLRP12, NME1, NME6, NOL6, NOP16, NOVA1, NPAS2, NPHP3, NR1D2, NR2F2, NRBP2, NRP1, NRP2, NSD1, NSUN2, NT5C2, NT5DC1, NTHL1, NUBP2, NUDT18, NUDT2, NUDT3, NUDT4, NUFIP1, NUFIP2, NUP93, NUPR1, NUTM2F, NXNL2, NXPE3, NXPH2, OAS2, OAS3, OGFOD1, OIP5, OLFML1, OMA1, OMG, ONECUT2, OPALIN, OR10H2, OR11A1, OR13C2, OR1E2, OR1L8, OR2AG2, OR2M3, OR2T2, OR2T35, OR2T4, OR4C15, OR4C3, OR4D11, OR4K2, OR4Q3, OR4S1, OR4X1, OR5K3, OR6B3, OR6V1, OR8H2, OR8J3, OR9A2, ORC2, ORMDL1, OSBPL9, OSGEP, OSGEPL1, OSGIN1, OSGIN2, OSMR, OTUD4, OXA1L, OXSM, P2RY14, P3H2, PAAF1, PAK5, PALLD, PALM2AKAP2, PAM16, PAPOLA, PARD6G, PARL, PARN, PASK, PAX6, PBX3, PCBD1, PCBP1, PCBP2, PCCB, PCDH1, PCDH18, PCDHB16, PCDHB6, PCDHGA3, PCDHGB2, PCLAF, PCNX2, PCTP, PCYOX1L, PDE11A, PDE1A, PDE6B, PDE8A, PDE8B, PDF, PDIA6, PDP2, PDPN, PDPR, PDZD11, PEBP4, PEMT, PEX16, PEX26, PFKFB3, PGAP6, PGBD1, PGK2, PGM5, PHC1, PHF20L1, PHF23, PHF8, PHKG1, PI15, PIGN, PIGT, PIK3AP1, PIK3C2B, PIK3CA, PIM1, PITPNM3, PJVK, PKD1L2, PLA2G4E, PLAA, PLCE1, PLD3, PLEC, PLEKHA1, PLEKHA8, PLEKHF2, PLEKHG1, PLEKHG2, PLEKHH1, PLEKHM3, PLLP, PLOD2, PLPP6, PLRG1, PLSCR4, PLXNB3, PM20D1, PMF1, PMPCB, PMS2, PNMT, PNO1, POFUT1, POLR2A, POLR2H, POLR3C, POLR3G, POLRMT, POMT1, PON2, POPDC1, PPARG, PPEF1, PPEF2, PPM1H, PPOX, PPP1CA, PPP1CB, PPP1R14A, PPP1R15B, PPP1R18, PPP1R2, PPP1R3D, PPP1R3E, PPP2R2B, PPP2R5C, PPP4R3B, PRAMEF10, PRAMEF7, PRCP, PRDX1, PRELP, PRIM2, PRKAA1, PRKAR2A, PRKCSH, PRKD1, PRKD2, PRMT1, PRMT7, PRND, PRPF38A, PRPF6, PRPS2, PRR16, PRR18, PRR4, PRR7, PRRX1, PRSS50, PRUNE2, PSAT1, PSG6, PSMA5, PSMC6, PSMD13, PSME4, PTCH1, PTCHD1, PTGER1, PTGER4, PTHLH, PTK2, PTPA, PTPDC1, PTPN22, PTPRC, PTPRD, PTPRF, PTTG1IP, PURG, PWP1, PXMP2, PXMP4, PYM1, PZP, QRICH1, RAB29, RAB33A, RAB36, RAB3IL1, RAB41, RAB4B, RABGGTA, RAC1, RAC2, RAD17, RAD18, RAD51AP1, RALBP1, RAMP3, RANBP3L, RAP1GDS1, RAP2A, RAPH1, RASD1, RBBP6, RBBP9, RBL1, RBM10, RBM12B, RBM17, RBM22, RBM4, RBM5, RCAN2, RCN1, RCOR2, REC8, REEP6, REM2, RFC2, RFLNA, RFTN1, RFWD3, RFX6, RFX7, RGMB, RGPD5, RGS1, RGS13, RGS14, RGS16, RGS5, RHOB, RHOQ, RHOT2, RHOXF1, RIBC1, RIC1, RIOK1, RIPK3, RNASE4, RND2, RNF10, RNF126, RNF14, RNF19A, RNFT2, ROGDI, RORA, RPF2, RPL38, RPN2, RPS23, RPS27A, RPS29, RPS6KB2, RPS6KC1, RPUSD2, RRAD, RSRC2, RTEL1, RTL9, RUFY2, RUNX1, RUNX2, RWDD1, RXRA, RXRG, S100A10, S100A13, S100A6, S100PBP, S100Z, S1PR3, SAMD1, SAMD11, SAP30, SAP30L, SASH1, SASS6, SBK1, SCAMP3, SCARA3, SCARF1, SCGN, SCHIP1, SCLT1, SCN3A, SCNN1B, SDR16C5, SEC14L5, SEC23IP, SEC31B, SELL, SERP1, SERPINA1, SERPINA2, SERPINA3, SERPINA5, SERPINB6, SESN1, SETDB1, SEZ6, SF3B5, SFRP1, SFXN4, SGTA, SH3BP5, SH3D19, SH3GL3, SHCBP1, SHISA2, SIGLEC12, SIGMAR1, SIX6, SKA2, SKAP1, SLA, SLC11A1, SLC11A2, SLC14A1, SLC16A12, SLC16A8, SLC1A7, SLC22A3, SLC22A5, SLC23A2, SLC25A10, SLC25A11, SLC25A20, SLC25A26, SLC25A46, SLC26A1, SLC30A2, SLC30A3, SLC34A1, SLC35A2, SLC35B4, SLC35G5, SLC35H1, SLC39A11, SLC3A2, SLC43A3, SLC44A3, SLC44A4, SLC46A3, SLC4A9, SLC5A2, SLC66A2, SLC6A1, SLC6A11, SLC7A2, SLC9A9, SLCO1A2, SLF1, SLFN11, SMAD9, SMARCD2, SMC1B, SMC4, SMG6, SMOC2, SMTNL1, SMTNL2, SMUG1, SNAP23, SNAPC1, SNN, SNRK, SNTB1, SNX20, SNX30, SNX4, SNX7, SNX8, SOD2, SON, SORBS1, SORCS3, SORD, SORT1, SOSTDC1, SOX2, SOX6, SPAG1, SPARC, SPAST, SPATA13, SPATA22, SPATC1, SPHK1, SPINK1, SPIRE1, SPMIP8, SPPL3, SPR, SQSTM1, SRD5A2, SREBF1, SRGN, SRP19, SRP54, SRP72, SRPX, SRSF5, SRSF6, SSBP4, SSR2, SSX2, ST3GAL5, ST7L, ST8SIA1, STAP2, STARD7, STAT1, STAT3, STAU1, STEAP3, STK24, STK25, STK31, STK39, STK40, STOM, STON1, STON1-GTF2A1L, STON2, STX2, STX5, STX6, STYX, SUCLG1, SUGP1, SULF2, SUMF2, SUPT16H, SURF1, SV2C, SYNM, SYNPO2, SYNRG, SYT15, SYT7, SYTL4, SYVN1, TAB1, TACSTD2, TAF1A, TAF6L, TAFA4, TALDO1, TANK, TAOK2, TARS3, TATDN1, TATDN3, TBC1D17, TBC1D2, TBCC, TBCD, TCAP, TCEA1, TCEAL4, TCEAL8, TCF7, TCF7L1, TDG, TEAD1, TEKTL1, TESPA1, TFB1M, TFCP2, TFE3, TFEC, TGFA, TGFBR1, TGFBR3, TGIF1, TGM5, THAP7, THEM4, THG1L, THOC5, THRA, THSD1, THSD4, THSD7B, TIGD2, TIRAP, TJP3, TLE1, TLR2, TM7SF2, TMCO6, TMEM125, TMEM139, TMEM143, TMEM144, TMEM151A, TMEM154, TMEM175, TMEM176A, TMEM33, TMEM39B, TMEM47, TMEM54, TMEM63A, TMEM88, TMEM95, TMPO, TMT1A, TMX1, TNFAIP8, TNFRSF11B, TNFRSF12A, TNFRSF1A, TNFSF12, TNIP2, TNPO1, TNRC6B, TOM1L2, TP53I11, TPCN1, TPD52, TPD52L1, TPH1, TPPP, TPST1, TPST2, TRAF3IP2, TRAF5, TRAPPC1, TRIM4, TRIM47, TRIM8, TRIM9, TRIML2, TRIP10, TRPC1, TRPC4AP, TRPM6, TRPS1, TRPT1, TSLIG3C, TSPAN15, TSPAN33, TSPAN6, TSPO, TSR2, TTC27, TTC4, TTLL7, TTN, TUBB6, TUBG1, TUBGCP6, TULP4, TWSG1, TXNRD2, TYMS, U2AF1L4, UACA, UAP1L1, UBAP1, UBD, UBE2C, UBE2D3, UBE2E3, UBE2L3, UCHL3, UGT1A9, UGT2B15, UGT2B4, UNC13B, UNC13C, UNC45A, UNG, UPF2, URM1, USH2A, USP13, USP16, UTP20, UTP6, UTS2, UXT, VARS1, VASN, VAX2, VCAN, VCL, VGLL2, VIPR2, VLDLR, VMO1, VNN2, VPS11, VPS28, VPS33B, VPS37D, VPS4B, WAC, WASHC5, WDR45, WDR62, WDR70, WDR72, WDR74, WDR75, WDR97, WFDC8, WIPI1, WLS, WNT2B, WSB1, WTAP, WWC1, XBP1, XIAP, XRCC3, YAF2, YAP1, YBX3, YY1, ZBTB10, ZBTB24, ZBTB43, ZC3H14, ZC3H7A, ZC3HAV1, ZCCHC9, ZDHHC2, ZDHHC24, ZFP36, ZFP36L1, ZFP37, ZFPL1, ZFPM1, ZFR, ZFR2, ZHX1, ZIC2, ZMPSTE24, ZMYM3, ZMYND8, ZNF106, ZNF133, ZNF138, ZNF16, ZNF17, ZNF174, ZNF214, ZNF266, ZNF302, ZNF324B, ZNF333, ZNF354C, ZNF365, ZNF408, ZNF41, ZNF416, ZNF451, ZNF517, ZNF528, ZNF536, ZNF559, ZNF566, ZNF568, ZNF629, ZNF654, ZNF670, ZNF678, ZNF77, ZNF789, ZNF90, ZNF99, ZNG1A, ZNG1E, ZRANB3, ZSCAN32, ZSCAN9
Column: Table_1.xlsx-Table_S7-Table_S7

Paper: PMC11058985 (part 3 of 6)
